Source: Rummagene, which extracts columns of genes from supplementary tables. Genes are given as human symbols even where the study used another organism, and not in the table's order.

Genes (120): A2M ABCA1 ABCA7 ACE ADAM10 ADAM9 ADAMTS1 ADRA2B APOE APP AQP4 ARC ATP8B1 BACE1 BCKDK BIN1 CASP7 CASS4 CCL11 CCR2 CD33 CD36 CELF2 CETP CHAT CHI3L1 CHRNB2 CLU COMT COX10 COX15 CRP CYP19A1 CYP2C19 CYP46A1 DAPK1 DSG2 ECE1 EGFR EPHA1 ERC1 ESR1 ESR2 EXOC3L2 F5 GAB2 GAPDHS HBG2 HFE HMGCR HSPA1A IDE IL10 IL16 IL6 INPP5D IQCK KL LCORL LDLR LIG1 LPL LRP1B LRRK2 MEF2C MS4A2 MS4A6A MT-CO2 MTHFR MYO18A NCSTN NDRG2 NEDD9 NFIC NLRP3 NME8 NOCT NRXN3 PICALM PILRA PILRB PIN1 PLAU PLCG2 PLK2 PON1 PPP4R3A PRNP PSEN1 PTGS2 PTK2B RAB10 RELN REST RNASE13 SAR1A SCFD1 SERPINA3 SIGMAR1 SLAMF1 SLC11A2 SLC25A14 SOD1 SORL1 SORT1 SPI1 SPPL2A TCN2 TFAM TFCP2 TLR4 TMEM106B TNF TNK1 TOMM40 TREML2 TSPOAP1 VAMP1 WASHC5 ZCWPW1
Column: 13024_2021_452_MOESM1_ESM.xlsx-Sheet1-gene
Caption: Disease”, “protective GWAS Alzheimer”, and “SNP reduced risk AD”, which yielded a total of 8**1**  Additional file 1

Genes (13): ABCA1 ABCA7 APOE APP BDNF CASP7 PICALM PLCG2 RAB10 REST SORL1 TMEM106B TREML2
Column: 13024_2021_Article_452.nxml--Gene
Caption: The level of evidence for each highlighted variant and gene is included in Table **1**  Summary of Reviewed Variants and GenesAPPAPOE-ε2APOE3chKL (Klotho-VS)CASP7ABCA1ABCA7SORL1RAB10PICALMRESTPLCG2TREML2TMEM106BMS4A clusterBDNFDlgap2

Paper: PMC8086309
